Source: Rummagene, which extracts columns of genes from supplementary tables. Genes are given as human symbols even where the study used another organism, and not in the table's order.

Genes (19): IL13, IFNG, IL4, CD40LG, TNF, CSF1, IL21, IFNA2, IFNL1, CSF2, IL33, IL15, IL2, TNFSF13B, IL5, IL1B, PRL, IL6, CSF3
Column: 41375_2024_Article_2284.nxml-Table_1-Prediction_from_CXCR4_CD5_subpopulations_this_study; 41375_2024_2284_MOESM1_ESM.pdf-134-Unnamed_0

Genes (20): IL33, IL2, CD40LG, CSF2, IL7, IL17A, IL6, IL15, IL4, IFNG, IL3, CSF1, IL18, TNF, OSM, IL21, IL1B, IL13, IL10, TNFSF11
Column: 41375_2024_2284_MOESM1_ESM.pdf-135-Unnamed_0

Genes (20): IFNA2, IL3, IL27, IL5, CSF1, IL4, IL2, IL7, CSF2, IL6, IL15, CD40LG, IFNG, IL1B, IFNL1, IL10, IFNB1, TNF, IL21, IL33
Column: 41375_2024_2284_MOESM1_ESM.pdf-136-Unnamed_0

Genes (35): BATF3, CCL22, ABCA1, MGLL, SFTPB, GAS6, FXYD6, TNFRSF9, LRRC4, HRK, SOCS3, SLCO5A1, BCL2L1, CD1C, ADIRF, EBI3, GHRL, SEMA4C, MELTF, ANKRD33B, S100A14, RASD1, CISH, SHISA8, CLMB, NR4A3, CHRNA6, NFIL3, IFIT3, ARHGEF17, ABTB2, PRRT3, SYNPO, CCL17, INSM1
Column: 41375_2024_2284_MOESM1_ESM.pdf-138-Unnamed_1; 41375_2024_2284_MOESM1_ESM.pdf-138-Unnamed_2

Genes (23): ENC1, C12orf42, PLXND1, LCK, RPGRIP1, CDKN2D, ZCCHC18, PDK4, COL18A1, FCMR, ABCB1, MNDA, IFIT1, MARCHF1, ADRB2, ANK1, BAIAP3, MRO, BFSP2, GLIPR1, SSTR3, RGCC, ZBP1
Column: 41375_2024_2284_MOESM1_ESM.pdf-139-ENSG00000106565; 41375_2024_2284_MOESM1_ESM.pdf-139-TMEM176B

Genes (36): MGLL, GZMB, SHISA8, ABTB2, IL4I1, BATF3, ANKRD33B, SOCS3, RASD1, ARHGEF17, RRAGD, CD226, NT5DC4, RBKS, CCL22, CCL17, NR4A3, HRK, TNFAIP2, KCNH8, CHRNA6, GAS6, SOCS1, TNFSF4, IFIT1, LIMA1, ZBED2, LY86, AK4, DAB2IP, CISH, TNFRSF9, POU2AF3, NR6A1, NFIL3, CLMB
Column: 41375_2024_2284_MOESM1_ESM.pdf-140-Unnamed_1; 41375_2024_2284_MOESM1_ESM.pdf-140-Unnamed_2

Genes (21): TMEM176B, SMIM35, PRDM8, RAPGEF3, FCMR, MNDA, ADA2, MRC1, CCL20, GAPT, ABCA1, RASGRP2, SFTPB, RAP1GAP2, PLXND1, MRO, HMCES, LFNG, RPGRIP1, VIPR1, ENC1
Column: 41375_2024_2284_MOESM1_ESM.pdf-141-ENSG00000119917; 41375_2024_2284_MOESM1_ESM.pdf-141-IFIT3

Genes (47): MAP3K3, RASGRP2, MAPKAPK2, MAX, PRKCB, CDC25B, TNFRSF1A, CHP1, PAK1, NRAS, ECSIT, MAP4K2, SOS2, FAS, TGFB3, MAPK12, MAP3K1, DUSP1, NFKB2, MAPK11, PTPN7, PPP3CC, TGFBR2, MKNK1, MAP2K2, PAK2, DUSP8, CDC42, CACNA1A, PLA2G12A, NFKB1, JUND, GNA12, PRKX, MYC, PDGFA, GRB2, MAPK8IP3, ARRB2, PPP3CA, STK4, MAPKAPK3, DUSP5, DUSP3, MAP3K2, RAP1A, CACNA1D
Column: 41375_2024_2284_MOESM1_ESM.pdf-143-GENE_ID; 41375_2024_2284_MOESM1_ESM.pdf-143-Unnamed_0

Genes (47): NFATC4, HSPA8, TAOK1, HSPA1L, IKBKB, RRAS2, CACNA2D4, FLNA, MAP3K6, CRKL, MAP2K3, TAOK3, MEF2C, GADD45B, MAP3K11, RAPGEF2, RRAS, PPM1A, NR4A1, FLNB, RAC2, RPS6KA5, SOS1, HSPA1A, MAP2K7, RAC1, RASGRP1, MKNK2, MAP2K1, RASA2, ELK4, SRF, DUSP4, RPS6KA1, RAF1, IL1B, IL1R2, ELK1, NF1, MAP3K8, ATF4, MAPK14, RPS6KA2, HSPA2, RPS6KA3, MAP3K7, MAP3K4
Column: 41375_2024_2284_MOESM1_ESM.pdf-143-ENSG00000276023; 41375_2024_2284_MOESM1_ESM.pdf-143-DUSP14

Genes (37): LGALS3, CXCL8, CAVIN1, H1-0, SLC7A11, KISS1R, PIGR, SH2D2A, PHLDA2, HES7, NR4A3, NT5DC2, MYCN, CD24, IFIT1, IFIT3, PFKFB4, XAF1, GNAL, IFI44, KCNMB4, FAM153A, AK4, EGR1, PLXNC1, NOL3, TFPI2, MMP1, GNG8, ALDH1L2, IFI44L, ENPP1, B9D1, RIMKLA, RRM2, CDC6, PPFIA4
Column: 41375_2024_2284_MOESM1_ESM.pdf-144-Unnamed_1; 41375_2024_2284_MOESM1_ESM.pdf-144-Unnamed_2

Genes (20): PEG10, CCND1, ADA2, RND1, NANOS1, HERC5, ISG15, CD69, SORL1, TNFSF13B, GUCY2C, IRF7, ZXDA, VAV3, RHOB, MX1, ADRB2, SPRY2, DUSP1, CPQ
Column: 41375_2024_2284_MOESM1_ESM.pdf-145-ENSG00000221963; 41375_2024_2284_MOESM1_ESM.pdf-145-APOL6

Genes (36): NOL3, VEGFA, EGR1, CXCL5, TFPI2, SERPINB2, IFIT1, GNG11, IFI44L, RHOB, CAVIN1, SH2D2A, G0S2, RIMKLA, AK4, SLC7A11, BAIAP2L1, GZMB, PFKFB4, CXCL8, PPFIA4, MMP1, CFAP96, RAB6B, B9D1, FERMT2, FSCN1, IFIT3, NIBAN1, IFI44, XAF1, HID1, KCNMB4, ALDH1L2, INHBE, NT5DC2
Column: 41375_2024_2284_MOESM1_ESM.pdf-146-GENE_ID; 41375_2024_2284_MOESM1_ESM.pdf-146-GENE_NAME

Genes (22): H2BC18, HELZ2, HERC5, CD69, ADA2, ZXDA, DUSP1, IRF7, RND1, KLF2, ITK, IFI6, RGS2, PLK2, IRS1, USP18, ISG15, MX1, NRARP, NR4A2, CAND2, EIF2AK2
Column: 41375_2024_2284_MOESM1_ESM.pdf-147-ENSG00000259529; 41375_2024_2284_MOESM1_ESM.pdf-147-AL136295_5

Paper: PMC11286525
